Gene lists read by software from the paper's tables and supplementary files (Rummagene). Names were converted to human gene symbols, whatever the organism studied; row order is not kept.

Genes (63): ALAS2, ALPL, ANO6, AQP7, ASPA, B4GALNT2, BMPR1A, BPIFB1, CACNB2, CDC20, CELA1, CIDEA, CKMT1A, CLCA1, CLIP1, CMBL, CPNE3, DUOX2, ECI1, GLYCTK, GTSE1, IL5RA, JCHAIN, KLF9, KLHL25, KRT20, KRT23, KRT5, KRT8, LGALS4, MID1IP1, MMP28, MPP7, NDST3, NEDD4, NWD2, PALM3, PANX1, PDZK1IP1, PF4, PGC, PLEKHA2, PPARG, PRICKLE2, PRUNE2, PSPH, RHOBTB3, RNF38, ROR1, RXRG, SEMA3C, SERINC2, SFTPD, SLC22A4, SLC25A34, SLC38A2, SLITRK4, SST, SULF1, TM4SF5, TST, TUBA4A, YAP1
Column: 13567_2018_534_MOESM8_ESM.xlsx-Additional_file_8-Unnamed_3
Caption: DEGs by both software and were considered as GIN-activated DEGs (Figure 2; Additional file **8**)  Additional file 8. List of DEGs identified as GIN-activated genes for the abomasal lymph node samples (Resistant and Susceptible ewes to T. circumcincta infection). The log2FoldChange value obtained from the EdgeR and DESeq analyses are given for the genes identified as GIN-activated in the resistant group and for the genes identified as GIN-activated in the susceptible group

Genes (14): ACTA1, CASQ1, CKM, CREB3L3, MB, MYH7, MYL1, MYL11, MYL2, MYOM2, MYOT, MYOZ1, PGAM2, TNNT3
Column: 13567_2018_534_MOESM7_ESM.xlsx-Additional_file_7-Unnamed_2
Caption: 0.05 using DESeq and no significant DEGs with EdgeR (FDR < 0.05) (Additional file **7**)  Additional file 7. List of genes identified as significantly differentially expressed genes (DEGs) by the DESeq analysis for the abomasal mucosa samples. The log2FoldChange value obtained from the DESeq analysis is given for the genes identified as up-regulated in the resistant group and for the genes identified as up-regulated in the susceptible group

Genes (48): ALAS2, ANO6, AQP7, ASPA, B4GALNT2, BMPR1A, BPIFB1, CACNB2, CDC20, CELA1, CIDEA, CKMT1A, CLIP1, CMBL, CPNE3, ECI1, GLYCTK, GTSE1, JCHAIN, KLF9, KLHL25, MID1IP1, MPP7, NDST3, NEDD4, NWD2, PALM3, PANX1, PF4, PGC, PLEKHA2, PRICKLE2, PRUNE2, PSPH, RHOBTB3, RNF38, ROR1, RXRG, SEMA3C, SERINC2, SFTPD, SLITRK4, SST, SULF1, TM4SF5, TST, TUBA4A, YAP1
Column: 13567_2018_534_MOESM10_ESM.xlsx-Additional_file_10-Unnamed_3
Caption: to gene families considered as responsive to GIN infection in previous studies (Additional file **10**)  Additional file 10. Novel candidate genes for GIN resistance response presented in this work. List of DEGs identified as GIN-activated genes in the analysis of the abomasal lymph node samples that have not been previously reported as GIN related genes and that could be related to the immune mechanisms specifically activated in adult sheep. The log2FoldChange obtained in the analyses performed with EdgeR and DESeq are provided for each gene

Paper: PMC5922024
